Paper: PMC12162291
Gene lists read by software from the paper's tables and supplementary files (Rummagene). Names were converted to human gene symbols, whatever the organism studied; row order is not kept.

Column: Table1.docx-0-Gene
Genes (7): TPP1, GAPDH, GATA3, TNNT2, NECAB3, BDH1, CPLX1

Column: Table4.xlsx-Figure_5A-Var2
Genes (114): CCDC71L, TNFAIP2, CREB5, RASL11B, NUDT4, PLEKHB1, HMCN2, LIMK2, LATS2, TNNT2, HTD2, CSRNP1, PLEKHG1, DDX60, SNAI3, RCAN1, SLC4A11, NR4A3, CTSL, ACTC1, TOR2A, EVA1C, ADGRG3, COL25A1, CDK5RAP1, TBX15, CFTR, CHAD, BAG2, ZNF608, ANGPTL4, TMEM150C, MYO10, BBIP1, ARRDC3, CNKSR2, NALF2, NRN1L, ACSBG2, ODC1, LHX6, CPLX1, TNIP2, RASD1, TRIB2, ACE, SMIM19, SLC23A2, FRMD3, PPIL6, CRH, RUNX1, RNF168, JUND, HRH3, NXNL1, PUM3, TOP2A, RNF213, AQP4, KCNV1, HUNK, NELL1, RASGEF1A, FREM2, KLF11, HSPA4L, NECAB3, RNF20, DGAT2, SRPX2, NPTX1, PTX3, ADAMTS9, GDPD5, RFK, AEN, DKK2, PNPLA2, FBXO32, MEGF6, AMPD3, SLC25A5, UNC5A, MLLT11, HSPA12A, PTPN12, FHOD3, SPINT1, F8, STC2, TPP1, ADCY2, LARGE1, FOCAD, TMTC1, DES, APELA, CCDC92, MSTN, COL3A1, LRRC30, TUBB1, RHOC, FOXD2, SRSF4, MRPL50, AHCYL2, CDC42EP1, ADGRF5, GRAMD1B, GNB5, KLHL34, PPDPFL

Column: Table4.xlsx-Figure_5B-Var2
Genes (108): SERPING1, MLLT11, NUAK1, TMEM214, KLHL40, RNF213, PLAC8, NFKBIA, CORO2B, KAT2A, LYRM2, CHAC1, NELL1, GALE, TMEM150C, NAXD, VWA1, MYOG, FEV, NALF2, MFSD2A, GLUL, TOB1, AGPAT2, RPL22L1, LPL, DKK2, CFTR, STAT1, IRF7, CEBPD, SMIM32, KLHL34, EXTL1, NT5C1A, FASTKD5, TPP1, SLC25A5, LARGE1, BECN1, CSRNP1, UBE2L6, TSC22D3, HUNK, DGAT2, IP6K3, MYLK4, TUBB1, PFKFB3, KLF2, SCN3B, WBP1L, SQSTM1, NXNL1, RGS5, KLF5, SDC3, AEN, TMCC3, KLF11, HSPA4L, DNAJB13, AMPD3, DDO, BTG2, MYO10, COL3A1, PRELID3A, LARGE2, KAZALD1, PPDPFL, SIK1, LETMD1, SLC25A25, MRPL50, MYOD1, ACTC1, GPR156, APOLD1, PTX3, ADAMTS9, LAMB4, CRYAB, TCIM, IGSF11, KCNE4, TNIP2, JUND, MAMDC2, GNMT, CACNB4, CD36, PNPLA2, SLC25A29, TPM2, TMEM205, AS3MT, TNFRSF11B, RCAN1, PLCD4, ADGRG3, ACSS2, MATCAP1, TUBAL3, FZD8, EIF2AK2, CLEC19A, SESN1
